Paper: PMC5157023
Gene lists read by software from the paper's tables and supplementary files (Rummagene). Names were converted to human gene symbols, whatever the organism studied; row order is not kept.

Column: srep39049-s2.xls-Table_1S-Unnamed_3
Caption: Supplementary Tables
Genes (209): SDE2, H2BC26, CYSRT1, RPS19, RALY, SPAG5, CNGB1, AMOTL2, RPS14, LCN12, RPL19, HSPA8, RPS2, RBM14, RPL4, HNRNPF, RPS15A, RPS10, RPL31, PCYT1A, NONO, HNRNPR, RPL22, BRD8, RPL13A, HNRNPC, STRN4, HMGA1, RPL38, FUS, RPL34, ALYREF, RPL5, LMNB1, PTPA, RPL35, HSPA5, DMD, EIF2S1, DDX5, KMT5B, RPS29, RPL21, RPS11, PRSS3, CBX3, RPL17, HSPE1, RPL11, H1-10, HNRNPA2B1, SFPQ, LYZ, PTPN23, TRIM21, RPS25, RPL18A, RPL27, DDX54, RPLP2, MACROH2A1, RPL8, SMARCA5, KIAA1671, CHERP, RPSA, RPL14, HNRNPAB, ADAMTS6, RPL37A, RPL35A, DLG1, FBL, PARP1, IGF2BP1, SLC25A5, RPL3, HSPA9, FAU, C1orf35, SEC23IP, MRPS26, G3BP2, BAG4, PABPC1, RPS24, PDCL2, ACTBL2, HSPA1A, ZNF503, NPM1, RPL9, ZC3H8, RPS8, HNRNPM, HNRNPA3, RPS18, HNRNPK, RUVBL2, RPS13, RPLP1, SNRPA1, LYAR, RPS3, DCTPP1, H2BC5, ELAVL1, RERE, ILF3, BRAF, DLD, SNRPE, SNRPA, LGALS3BP, RBM3, CACNA1S, CAT, HELLS, HNRNPH3, SF3B6, RPL23A, TFG, RPS3A, MRPL11, SRSF7, RPL24, HNRNPH1, C1QBP, PSIP1, DDX17, KPNA2, RPL12, DDX21, SF3A2, RPL29, HTATSF1, YBX1, RPS7, TRIM28, RPL6, MRGBP, PPP1R12A, VIM, H2BC15, SNRPB2, FHL1, RPL18, RPS20, RPL36A, RPS4X, RPL7, COL12A1, SRSF5, H4C1, DHX9, RPL15, REST, SF3B1, HDAC5, TUFM, RPL28, ILF2, SAMD1, RFC1, RPS6, SRSF3, HNRNPD, DDX47, SF3B2, MAGEB3, NUCLEOLIN, RPL30, HNRNPU, E4F1, HNRNPL, MTMR4, DMAP1, EWSR1, SNRPD1, TF, RPL13, SRP14, SYNJ1, NR1D2, SRSF1, XPNPEP3, H1-0, SYNCRIP, KNOP1, SRSF6, RPL27A, HNRNPA0, SERBP1, PPP1CB, TAF15, RPS9, RPS16, POLR2E, LRFN2, RPS23, SRSF9, RPS26, MATR3, SSBP1, RPL10A, HMGN1, RPL7A, SNRPD3, RPL23

Column: srep39049-s2.xls-Table_3S-Unnamed_2
Caption: Supplementary Tables
Genes (202): MRPL11, HSPA1A, RPL27, RPS9, HNRNPL, HTATSF1, BRAF, SFPQ, POLR2E, SRSF3, H2BC15, RPS14, PABPC1, H4C1, SYNCRIP, ILF2, HSPA8, H2BC5, SRSF1, SPAG5, DDX17, RPL35A, SEC23IP, HNRNPF, RPL23A, RPL3, ADAMTS6, STRN4, RPS13, RPL30, HDAC5, G3BP2, RPL28, HMGA1, DMD, RPL13A, RALY, FAU, RPS10, RPL18, RPL5, SRSF5, H3C15, NUCLEOLIN, AMOTL2, H2BC11, SAMD1, CCDC180, HSPE1, RPL38, RPL37A, RPL9, RPS8, MRGBP, RPLP2, JARID2, RPLP1, TRIM28, RPS3, RPL18A, TUBB4B, SMARCA5, COL22A1, RPS19, PSIP1, SRSF6, ACTBL2, RPL10A, HMGN1, TUBA1C, C1orf35, RPL35, SERBP1, SNRPA1, TAF15, RPS16, TUBB, RPL26, SSBP1, PPP1CB, DDX3X, RPL19, RFC1, DDX21, NPM1, H1-0, RBBP7, PARP1, SLC25A5, RPS27L, ATP5F1B, CBX3, DMAP1, REST, PPID, GNPTAB, RPL4, RERE, RPL6, RPS23, RPS18, RPL10, RPS25, RPS20, RBMX, ILF3, DHX9, RPS24, H2AC6, NR1D2, HNRNPR, RPL12, HNRNPD, KPNA2, RPL17, RUVBL2, RPL21, HSPA5, RPL14, HNRNPAB, DOCK11, H1-10, KIAA1671, CYSRT1, SRP14, RPL15, LYAR, KNOP1, TUFM, RPSA, H2BC26, RPS6, H2AC14, SF3B1, SF3B2, PSME1, RPL31, HNRNPA3, RBM3, RPS3A, RPL34, SNRPD3, RPS17, SRSF9, RPL27A, IGF2BP1, MRPS26, LCN12, RPS7, EIF2S1, EWSR1, RPLP0, SNRPN, RPL11, RPS4X, MTMR4, MATR3, COL12A1, SDE2, LGALS3BP, H2BC9, H2BC12L, SNRPD1, C1QBP, RPL8, SF3A2, MRPL24, RPL23, SYNJ1, ELAVL1, DDX54, RPL22, NONO, RPL36A, HNRNPA0, RPS11, SRSF7, HSPA9, RPS29, YBX1, LMNB1, SNRPE, RPS26, ALYREF, DDX47, HNRNPM, RPS2, FHL1, CAT, MACROH2A1, FBL, RPL29, MOK, H1-2, RPL24, RPS15A, CHERP, RPL13, RPL7A, PDCL2, HNRNPU, RPL7
